Paper: PMC12619701
Gene lists read by software from the paper's tables and supplementary files (Rummagene). Names were converted to human gene symbols, whatever the organism studied; row order is not kept.

Column: 277_2025_Article_6599.nxml-Table_1-Gene
Genes (8): AP3B1, CD27, ITK, LYST, MAGT1, RAB27A, SH2D1A, XIAP
